Paper: PMC10186360
Gene lists read by software from the paper's tables and supplementary files (Rummagene). Names were converted to human gene symbols, whatever the organism studied; row order is not kept.

Column: pt3c00013_si_001.pdf-3-CAVIN1_SDPR
Genes (33): DCPS ITGAV CTSA IFI16 DHPS DNAJB1 FKBP5 DIABLO DAZAP1 CSTF1 CRYZL1 DRG1 DDAH1 IDH3A CD2AP EIF3J COLGALT1 EIF4E ECH1 CTBP1 CLTA DFFA EIF3M CTSC HEXA CSTF3 DLG1 FTO DBR1 ISYNA1 CIAPIN1 CYB5B DCTN3

Column: pt3c00013_si_001.pdf-4-LPP
Genes (33): NUP43 NAGA NUP37 NLE1 OSBP OAT PACSIN2 NARS1 NIPSNAP3A MRRF NUDCD1 MRPS23 NUP214 LYAR OGFOD1 MCTS1 OLA1 MAN2A1 NUP98 MRPL48 LSM3 LRPPRC NOLC1 PAPSS1 NUP50 ME1 METAP2 NT5C2 NPM3 PBK NIT1 NPLOC4 MAT2B

Column: pt3c00013_si_001.pdf-5-PCBD1
Genes (34): PRDX2 RPL38 RPS21 RPS6 SAE1 RAVER1 S100A13 PDXK RPIA PSMB10 PPM1B PRPS2 PPP1CB RBM26 RPL27A PSMC3 PSME3 RPS8 SETD3 RPL18 PCNP RPS24 RAB2A PPP2CB RPRD1B PYCARD PLAU PLIN3 PPP4C RRP9 PFDN5 PPP1R10 RPL8 PPAT

Column: pt3c00013_si_001.pdf-6-SLC4A1AP
Genes (24): TTLL12 SRM THUMPD1 SRSF7 SYAP1 TRIM28 SRRM2 TP53I3 WARS1 WDR4 TSG101 UBFD1 UBE2K SMS SUPT16H WDR12 TPD52L2 SUSD2 SRSF11 TXNDC12 TYMS XRCC4 YARS1 TRA2B

Column: pt3c00013_si_001.pdf-7-bGene-ID_a
Genes (30): LEO1 EMG1 COPS7A HIF1AN KHSRP LPP CLIP2 HGS DNAJB11 DHX9 LGMN CHMP2A AIP ACO2 LAMTOR3 DSTN BUD23 LACTB2 CTSA MAPK1 IFI35 ESD FHL2 COLGALT1 AKR1A1 COPS4 GATD1 COPS6 LRPPRC ARL3

Column: pt3c00013_si_001.pdf-8-MCCC2
Genes (34): PITRM1 MTHFD2 PLIN3 NDUFV2 PSMB9 PPP4C PSMG2 NDUFS1 NARS1 PRCP NAPA PRPS2 NIT1 MINPP1 NPLOC4 PDCD10 NANS RAB2A PPP2CB PARK7 PRMT5 MRPL48 PEBP1 OGFOD1 PSMB10 PPP1R10 PTPN11 NT5C2 MRRF PHB1 PAPSS1 PLS1 PPP1R7 PSMC3

Column: pt3c00013_si_001.pdf-9-RAVER1
Genes (22): UMPS SMU1 SH3GL1 SDHA SNX5 RPA2 SNRNP70 RPL8 WDR4 TIPRL RPL27 TPD52 YARS1 RCC1 TMOD3 WDR77 SH3KBP1 UROD RPL38 RBM22 RUVBL2 RELA

Column: pt3c00013_si_001.pdf-10-bGene-ID_a
Genes (33): CLIP1 CSTB AHNAK ALDOC FTH1 DDB1 GGCT CTSD CACYBP ERO1A ARHGDIB DFFA DCTN2 GGH GNS CAT G3BP1 DUT CCT2 AARS1 DCTPP1 EFHD2 APLP2 HDGF ACAT2 C1QBP GNPDA1 ARRB1 BANF1 DLAT FKBP4 CAPG APEX1

Column: pt3c00013_si_001.pdf-11-HMGA1
Genes (33): HYOU1 PA2G4 PDXK P4HB NUDC MARCKS HSPD1 LMNA HSPB1 MRPL12 LSM3 PAICS IGFBP7 MSN MATR3 HNRNPD PCNA HSPE1 HMGB3 HNRNPAB IDH1 KRT18 NUCLEOLIN HNRNPDL HNRNPM MANF LMNB1 LMNB2 LGALS1 HSPH1 ILF3 HNRNPR HSPA5

Column: pt3c00013_si_001.pdf-12-PFDN2
Genes (35): SLC3A2 TFG PRMT1 TCEA1 RUVBL1 SFN SRSF1 PGLS SYNCRIP PRDX3 SERPINB8 RANBP1 PSMA2 PTBP1 TCERG1 SOD1 PRDX4 PPIA RPL6 PSAP PSMB3 RPS7 PGAM1 TPI1 PSAT1 PSMA3 PLRG1 SNRPD3 STMN1 SERBP1 PUF60 SERPINB1 PRDX2 SPTAN1 SNRPD1

Column: pt3c00013_si_001.pdf-14-EZR
Genes (35): PKM HNRNPK HSPA5 HSP90AB1 NUCLEOLIN HSPA9 PEBP1 HSPB1 LDHA FTH1 LMNB1 IDH1 PDIA3 HSP90AA1 HDGF HSP90B1 P4HB GDI1 MYH9 HNRNPAB KRT18 NACA HNRNPA2B1 LMNA HSPD1 PARP1 HMGA1 GAPDH FLNA MSN GTF2I MCM3 FLNB HMGB2 NPM1

Column: pt3c00013_si_001.pdf-15-PLEC
Genes (33): PPIB SFN PPIA SOD1 EIF6 PRDX1 CSTB TXN PRDX2 PRDX6 CCT4 CLTC TPI1 CBX3 TPM1 S100A8 EZR STMN1 YWHAZ VCP VDAC1 AHNAK VCL YBX1 CALR C1QBP FLNA TXNRD1 YWHAE RUVBL1 VIM TKT ACTB

Column: pt3c00013_si_001.pdf-16-HNRNPU
Genes (30): NUCLEOLIN NPM1 HSPB1 EZR ACTN4 STMN1 HSPA9 C1QBP RPS3 RBBP4 SFN MYH9 PKM VCP TXN ERP29 RPSA HSP90B1 FLNA LMNA RPL11 PARP1 PEBP1 YWHAB KRT18 PRDX1 ANXA1 HSPA5 RUVBL1 YWHAE
